Source: Rummagene, which extracts columns of genes from supplementary tables. Genes are given as human symbols even where the study used another organism, and not in the table's order.

Genes (22): CHD4 BRCA1 FGFR1 CDKN1A MLH1 NUBP2 MDM4 BAX MMP1 DDX5 MFN2 GRB2 CCNA1 UBA2 CCNE1 JUN DDB2 FOS RAE1 HDAC1 SNX9 MSH3
Column: mmc1.docx-2-Genes

Genes (7): MLH1 MSH3 CHD4 CDKN1A BRCA1 BAX GRB2
Column: mmc1.docx-3-Promoters

Genes (64): ANAPC2 AP3B1 ECT2 ACSF2 NUP85 RAI2 SNAI1 CARHSP1 KLF5 HMGA2 ATXN1 CCAR2 GUCA1B DNAJB1 DDX31 FBP1 PRMT5 TRAK1 PLD1 JUN CSTF2 FOS RPL17 NTRK1 RTN1 CAAP1 DVL2 PKM BARD1 PCMT1 NUDT2 XRCC1 NRIP1 HMX3 NOL4L LATS1 DDB1 SCRN2 DPH1 GDAP1 ISCA1 ACTG1 MOCS3 STAU1 COMMD1 SKP2 HDAC1 PML APPL1 MOXD1 MDC1 LMO2 AMPD2 CCDC6 CBX3 PRDX6 TDP1 POLD1 DDX39B EHMT2 GLI2 MCM7 REPIN1 CACNB2
Column: mmc1.docx-4-Protein

Genes (15): DDB2 UBA2 RAE1 MSH3 MFN2 MDM4 BRCA1 NUBP2 CCNE1 DDX5 CDKN1A CHD4 SNX9 BAX MLH1
Column: mmc1.docx-5-Gene

Paper: PMC9047009
